Source: Rummagene, which extracts columns of genes from supplementary tables. Genes are given as human symbols even where the study used another organism, and not in the table's order.

Genes (23): ALDH3B1, AOC2, CBS, CDO1, CTH, DCXR, DGAT2, DHDH, GALNT15, GALNT3, GALNT5, GPAT3, INPP5J, ISYNA1, ITPKA, ITPKB, MAOA, PIP4K2C, PLCH2, PLPP2, PLPP4, POC1B-GALNT4, PSAT1
Column: 210_2023_Article_2785.nxml-Table_2-Target

Paper: PMC11074044
